Paper: PMC9722307
Source: Rummagene, which extracts columns of genes from supplementary tables. Genes are given as human symbols even where the study used another organism, and not in the table's order.

Column: 1799839.f1.docx-1-Gene_symbol
Caption: Supplementary Figure 1: nurse cell-Trichinella spiralis muscle larva complexes within skeletal muscle. Supplementary Figure 2: representative preparation of NC-larva complexes isolated from murine muscles by enzymatic digestion. Supplementary Figure 3: SA-β-Gal activity assayed in a NC isolated by enzymatic digestion. Supplementary Table 1: expression of antioxidant defence enzymes in the NC, as analyzed by transcriptomic approaches. Supplementary Table 2: AP-1 target genes whose expression was induced in the NC in comparison to C2C12 myoblasts and myotubes, as analyzed by competitive expression microarrays  Click here for additional data file
Genes (110): HMBS, ICAM1, CCND2, SOD1, CD69, IGFBP4, HFE, FOSB, ACSS2, MMP19, FOSL1, EMILIN1, COL1A2, FAS, ITGAX, EGR1, DCN, MAOB, TNFRSF10B, CD44, PLAT, MGP, RBP4, CCL2, PLAU, LCP1, ATF3, IGF1, DMD, CCR7, APOE, TGFB1, GBA1, CLU, APP, F3, ABCA1, HBEGF, TNC, PLAUR, MMP13, SLC6A6, SLC6A4, DPYD, TIMP2, CCND1, ABCB1, SMAD7, IL1B, IFNG, PRNP, TGFB2, MMP3, CCR5, LBP, IL12B, EXOC3, CCK, ESR1, CTSL, NPY, CCL4, NCF2, CDKN1A, PRKCB, SPI1, SLC3A2, HEXB, JUN, MTHFR, VAV1, SERPINB2, ETS1, IFNB1, COL1A1, HMOX1, CSF1R, NAT1, IL1A, MSR1, TNFAIP6, IL6, BCHE, CYBA, CSTB, SMAD4, HSPA1A, NQO1, FGL2, IGFBP2, TNF, MMP12, SRR, KRT18, MMP2, TLR9, HRH1, CCL5, IER5, NIN, OAS2, PPARA, TBXAS1, NPPA, TFPI2, CCL7, IL2RB, SERPINE1, SFTPD, PSAP
